Paper: PMC3566780
Gene lists read by software from the paper's tables and supplementary files (Rummagene). Names were converted to human gene symbols, whatever the organism studied; row order is not kept.

Column: NIHMS321722-supplement-7.xlsx-Supple_Table_12-Unnamed_2
Genes (69): RORB, UNC5D, ZFPM2, CNTN2, CAMK2A, TUBB, TBR1, CUX1, HES1, CALB1, MOG, SYPL2, NTSR1, NES, S100B, SLC12A6, PLP1, CA7, NKX2-1, TLE4, CFH, DLX1, MYRF, TNIP2, MAG, OLIG1, OTX1, SYP, MAP1B, OLIG2, CA2, CCN2, CSPG4, RELN, CNP, SSTR2, SLC12A4, FOXP2, VIP, RRM1, NOS1, MAPT, FCER1G, DLX2, FEZF2, MAP1A, GFAP, CCK, DCX, GAD1, SLC12A2, PVALB, SOX5, SYN1, PDGFRA, SLC12A1, ALDOC, ETV1, UNC5C, CALB2, MBP, MKI67, SYPL1, SLC12A7, ASCL1, MAP2, SLC12A5, GAD2, BCL11B

Column: NIHMS321722-supplement-7.xlsx-Supple_Table_12-Unnamed_3
Genes (133): GABRD, HTR3C, GABRG1, HTR1B, GRIN2C, GRM3, ADORA2B, GABRR1, GABRG3, GABRQ, MAOA, GLS, CHRNA1, HRH2, PNMT, GRIN2D, GABRP, GABRA5, ADORA1, HDC, CHRM2, HRH3, GABBR2, CHRNA3, SLC1A7, SLC1A1, CHRM5, DRD4, ADRA2A, DRD3, CHRM4, HTR3B, ADRB3, GLRB, GRM2, GRIK4, GRM1, ADRA1A, CHRNA10, GRIN1, SLC1A2, GRIA3, HTR2A, TPH1, GRIK2, CHRNB3, HTR7, ADRA1D, HNMT, HTR6, CHRNA5, SHMT1, CHRNA2, ADRB1, DBH, GLRA1, GRM6, COMT, GABBR1, GRM7, GABRA1, GRM8, CHRM3, HTR4, GRIK1, HRH4, GABRR2, GLRA3, CHRNA6, CHRNB2, GRIN3A, CHRND, GRM5, HTR1A, GABRG2, CHRNB1, CHRNA4, CHRNE, DRD1, GABRA4, GRM4, CHRNA9, ADRA2C, TPH2, DDC, HTR5A, HTR3D, HTR1D, GABRA6, GRIN2B, ADORA2A, CHRNB4, HTR1F, GRIN2A, SHMT2, DRD2, HTR3A, ACHE, TH, SLC17A6, GRIK3, GABRB3, GRIK5, DRD5, GABRB2, ADORA3, SLC6A2, ADRB2, GRIA4, GAD2, ADRA2B, GABRA2, SLC17A7, HTR2C, GABRE, GRIA1, CHRNG, MAOB, CHAT, HTR1E, SLC1A6, CHRM1, HRH1, ADRA1B, GLRA2, GAD1, GRIA2, GABRB1, GABRA3, CHRNA7, HTR2B, HTR3E, SLC1A3

Column: NIHMS321722-supplement-7.xlsx-Supple_Table_13-Unnamed_1
Genes (98): CENPK, SPC25, E2F8, PCLAF, CEP55, TICRR, MMS22L, KIF11, ASPM, CDK2, CDCA2, HELLS, KIF22, CDC25A, CHEK1, E2F7, HJURP, PTBP1, BIRC5, NDC80, BUB1, EXO1, PLK4, TGIF2, CDC20, CENPU, SKA3, BUB1B, CKAP2L, TEAD2, SMC4, H2AC15, POLE2, NEDD1, TIMELESS, OIP5, KIF2C, MCM2, FAM111B, TP53, KIF14, RACGAP1, KIF18A, MCM5, MYBL2, PLK1, NEK2, CDCA7, NEIL3, CCNA2, UHRF1, KIF20A, H1-5, H2AC16, KNL1, DLGAP5, NUSAP1, FANCI, SGO2, KNTC1, WEE1, NCAPH, ZWINT, ESPL1, MELK, KIF15, GTSE1, FOXM1, RRM2, DIAPH3, TOP2A, TPX2, CENPE, DTL, MSI1, AURKB, ASF1B, H3C12, SPC24, TCF3, NUF2, TACC3, GINS1, RAD51AP1, CENPF, CCNB2, TTK, SGO1, KIF4A, GINS2, PBK, CENPI, PRR11, KIF23, BRIP1, H2BC3, STIL, FBXO5

Column: NIHMS321722-supplement-7.xlsx-Supple_Table_13-Unnamed_2
Genes (98): PLEKHB1, HHATL, LGI3, MOG, FAXDC2, MAG, STXBP3, UGT8, ENPP2, SLC35D2, MYRF, MAP7, IFIT2, CLDN11, C10orf90, CARNS1, ABCA8, P2RX7, LPAR1, TF, ADAMTS4, CNP, FA2H, RASGRP3, FGF1, CMTM5, SEMA3B, PLLP, ACSL6, MFAP3L, SH3TC2, NSRP1, OGDHL, PRR18, FBXO2, ABCA2, SLC31A2, EEIG1, GSN, ME1, CA2, PLD1, LAMP2, DOCK5, CLMN, RTKN, KLK6, MBNL2, PRUNE2, ANKRD40, SEC14L5, PLXNB3, CPM, ARAP2, SELENOP, ERBB3, AMPD3, TTYH2, PADI2, OPALIN, CSRP1, SLCO1A2, DBNDD2, CNDP1, EVI2A, PXK, MBP, SEPTIN4, SEPTIN8, HDAC11, PLAAT3, ZBTB7A, ASPA, GLDN, GCLC, NINJ2, GJB1, LIPA, PAQR8, TMEM63A, MAL, TACC1, SGK2, PLPP1, TMEM144, HSPA2, NIPAL3, DEPTOR, TUBA4A, HHIP, ENDOD1, CYP27A1, SLC5A11, KIF13B, ELOVL1, ZNF483, DAAM2, CDK18

Column: NIHMS321722-supplement-7.xlsx-Supple_Table_13-Unnamed_3
Genes (100): P2RX7, ASPA, MFAP3L, GLUL, SLC9A9, ACSBG1, DAAM2, MOG, ALDH1A1, EEIG1, FDXACB1, RNASE1, CHN1, TTYH2, GRAMD2B, CNTNAP1, RTKN, AMPD3, MAP3K5, SGK3, SPX, ZCCHC24, CKMT2, ERBB3, MT3, EFHD1, LGI3, PLEKHB1, OGDHL, BCAS1, CABLES1, MAP7, ETNPPL, CMTM5, TMEM63A, CSRP1, PBXIP1, SEPTIN8, PMP22, TUBA4A, PAQR6, UGT8, AIFM3, IL6ST, SIRPA, BCL2L2, SEC14L2, RETSAT, PLAAT3, CYP27A1, CPM, HSPB8, RAPGEF4, PADI2, PCGF5, PLLP, SPARCL1, MAG, HDAC11, MBP, ENPP2, EPB41L2, SLCO1A2, CD9, MAL, PYGM, TESK2, CDK18, MERTK, GPR37L1, SCN2B, NACC2, FGF1, PLXNB3, CNP, RANBP3L, SYNPO, PDE8A, TMBIM1, PACSIN1, COBL, MT1M, FBXO2, MRO, TF, NDRG2, SLC25A18, ALDOC, HSPA2, CST3, SLC1A2, RGCC, TACC1, TMEM144, EPAS1, PAQR8, PLP1, TEF, FXYD1, KCNJ10

Column: NIHMS321722-supplement-7.xlsx-Supple_Table_13-Unnamed_4
Genes (100): NIPAL2, DNM1, TPPP, PRNP, MAP1A, ZBTB7A, GABRA1, IFIT1, TUBA4A, CSRP1, NALCN, OXR1, GABRD, MFAP3L, CNNM1, HSPB8, MAP3K5, ACSL6, FDXACB1, NDRG2, MAP7, TSPYL2, PRKCG, GPR158, PHYHIP, ARHGAP26, P2RX7, APOD, CAMK2A, SCN1B, SLC7A14, FGF1, SIRPA, PADI2, CEND1, GPR155, ZBTB4, PER3, PITPNM3, KLF9, PLP1, TF, RAPGEF4, SIAE, SPARCL1, TPD52, SGPP2, MBP, CTSA, CBX7, FBXO2, PTPRN, TOM1L2, COBL, TACC1, TMEM38A, UNC80, NCEH1, S100B, HLF, DTNA, GOT1, RPH3A, CNTNAP1, NPTN, SGTB, LYNX1, SYN1, PPP4R4, SPOCK2, ALDOC, BHLHE41, EPB41L4B, AGT, NIPAL3, GPR37L1, PRUNE2, NDRG4, CPLX1, TRPM2, NRIP3, PLEKHB1, KSR2, SCN2B, FBXL16, MT3, OGDHL, CHN1, CA11, CYP46A1, GLS2, ZNF483, LGI3, CPEB1, KNDC1, CAMTA2, PACSIN1, EPDR1, TEF, ME1

Column: NIHMS321722-supplement-7.xlsx-Supple_Table_13-Unnamed_5
Genes (100): TACC1, PYGM, PLLP, CPEB1, MT3, MYH14, PAQR6, HABP4, CPM, NACC2, FA2H, TMEM63A, NDRG2, BCL2L2, SLCO1A2, JADE2, ENPP2, TEF, ZCCHC24, DGKB, DAAM2, CNP, NIPAL3, CHN1, HSPB8, EEIG1, MAL, SLC25A18, EVI2A, BCAS1, PADI2, ZNF483, ARHGAP26, ALDOC, RTKN, TF, FGF1, RAPGEF4, CPLX1, TPPP, BHLHE41, LGI3, CARNS1, PACSIN1, AMPD3, DBNDD2, HSPA2, SEPTIN4, FXYD1, CA2, CSRP1, GPR158, TMBIM1, KCNJ10, TMEM144, CNTNAP1, PAQR8, ALDH1A1, FDXACB1, PLAAT3, UGT8, OGDHL, SEMA4D, KLK6, PLXNB3, ASPA, GSN, TTYH2, CDK18, GPR37L1, TUBA4A, PLEKHB1, P2RX7, IFIT1, COBL, PTGDS, APOD, SCN2B, SEPTIN8, ABCA2, MAP7, CMTM5, FBXO2, TSPYL2, S100B, OPALIN, HDAC11, GRAMD2B, AIFM3, MAP3K5, PPP4R4, ETNPPL, ACSL6, GNPTG, CA11, ERBB3, SIRPA, GFAP, MFAP3L, ZBTB7A

Column: NIHMS321722-supplement-7.xlsx-Supple_Table_13-Unnamed_6
Genes (100): MAG, JADE2, ASPA, LANCL1, ENDOD1, ADAMTS4, SLC44A1, KLK6, CMTM5, NPC1, LGI3, AARS1, SGK2, SLC31A2, SLCO1A2, FA2H, PLAAT3, SORT1, GJB1, HAPLN2, QDPR, ERBB3, CTNNA3, CARNS1, ELMO1, CBX7, CLMN, LDB3, CAPN3, MAN2A2, MYRF, ELOVL1, CPM, GLDN, MAP6D1, ABCA2, SLC12A2, ICOSLG, SIK3, DEPTOR, OPALIN, TMEM144, SH3TC2, PRUNE2, CNP, TMEM63A, CNDP1, LIPE, GSN, SLC6A12, NINJ2, CLDND1, DBNDD2, PADI2, NIPAL3, NFASC, ATP10B, CDH19, C10orf90, PLD1, TF, TRAPPC10, DOCK5, SEPTIN4, IPO13, CD22, SUN2, SH3PXD2A, TTYH2, PRR18, KIF13B, MOG, HHATL, SEMA4D, SLC5A11, PRRG1, TSR2, SEMA3B, SEC14L5, RASGRP3, MAL, ENPP2, ABCA8, RTKN, USP54, EVI2A, C21orf91, BEST1, CERCAM, GALNT6, OTUD7B, ANKRD40, PXK, GPR37, RNF220, PIP4K2A, SPTLC2, HHIP, CNTN2, SYNJ2

Column: NIHMS321722-supplement-7.xlsx-Supple_Table_13-Unnamed_7
Genes (97): DGKB, ME1, P2RX7, FGF1, NDRG4, APOD, TMEM38A, NRGN, RANBP3L, SLC1A2, ABLIM2, DMTN, GRAMD2B, HLF, CYP46A1, CAMTA2, SIRPA, TACC1, SGTB, DAAM2, SPARCL1, CX3CL1, FBXL16, RAPGEF4, BCL2L2, DUSP3, ETS2, EXTL1, PPP2R2C, PTPRN, PLEKHB1, PAQR6, SYN1, NALCN, ACSL6, TUBG2, MAOB, PRKCG, PADI2, PMP2, LGI3, CNTNAP1, CNNM1, TPPP, IQSEC1, TF, HSPB8, CTSB, CSRP1, RGS4, PPP4R4, CREG2, GPR37L1, PITPNM3, CA11, SKAP2, LHPP, RASGRF2, ITM2C, GRIN2A, MFAP3L, COBL, AGBL4, TUBA4A, CMTM4, SEC14L2, SLC60A1, PRNP, FBXO2, TOM1L2, HDAC11, AK5, CBX6, RPH3A, PACSIN1, ICAM5, PINK1, TSPYL2, TRPM2, CHN1, ZMAT3, PLLP, HABP4, MBP, VXN, LYNX1, SLC25A18, ARHGAP26, MT3, REPS2, THY1, KCNAB2, RASGEF1A, SCN2B, KSR2, SLC12A5, NCEH1

Column: NIHMS321722-supplement-7.xlsx-Supple_Table_13-Unnamed_8
Genes (99): XPR1, EIF4G2, PYGO1, SPAST, PAK2, CDH2, CGGBP1, HDAC2, SCYL2, SQLE, PCGF3, GFPT1, PBRM1, ZNF512, ST8SIA2, ZWILCH, SEC31A, TOP2B, MLLT3, PTBP2, KDM1A, ZNF445, SMARCAD1, UBE2J1, DYNC1I2, MFAP3, WNK3, SLC39A6, PUM1, UGGT1, SOX11, NKIRAS2, CAPRIN1, HNRNPAB, WDR82, CERS6, DAAM1, CREB1, RSPRY1, DCX, IDH1, JPT1, RNF2, EIF3L, ZC4H2, IGSF3, KLF7, PRRC1, TEX10, CLASP1, DPYSL3, NT5DC2, SRPK1, MYCN, SF3B3, ACVR2A, CEP170, NKAIN1, FAM117B, CDC42EP3, ODC1, KDM5B, EPC1, RFX7, SMAP1, ELOVL6, AP3M1, ARRDC3, PANK3, PANX1, XPO5, RNF38, TNPO3, PRR3, WDCP, PPP2R5E, GSTA4, DHX57, PAPOLG, KHDRBS1, NOL4L, SP4, NRAS, ZNF280C, ZBTB8A, CTDSPL2, ZDHHC15, NUP153, PGD, SUPT20H, CRMP1, ZFP30, TOPBP1, EPHB2, TAF2, TRIM24, POLR2B, FUBP1, BCL9

Column: NIHMS321722-supplement-7.xlsx-Supple_Table_13-Unnamed_9
Genes (99): MEX3B, SOX12, N4BP2, ZNF616, IL17RD, PLEKHG2, NKAIN1, DCX, DBN1, RSPRY1, ZNF711, VASH2, PAK2, DRAXIN, ATAT1, DCHS1, LRRC55, FBXO30, ZDHHC15, FGD1, PRRC1, ZNF300, ZNF280C, SLCO5A1, DPYSL3, CTTNBP2NL, FAM117B, BZW2, TUBB2B, ADNP, NKIRAS2, ZNF678, F2R, DPYSL5, FAT4, NSD2, IGSF3, ROBO1, PBRM1, TUBB, EPHB2, SOX4, PAFAH1B3, PTPRO, NNAT, IDH1, RCBTB2, HDAC2, KIRREL1, RND3, FNBP1L, TMEM131L, PANX1, ZFP69, CCDC112, KDM5B, ST8SIA2, DCAF12, CRMP1, MPZL1, TTC28, CDC42EP3, H3C11, BACH2, INTS7, DDAH2, SOX11, JPT1, ANKRD50, ZBED4, MLLT3, DAAM1, ZNF445, TMSB15A, VAV2, CD24, XPR1, USP49, DOK4, ZSCAN2, GPR161, SLC44A5, ISLR2, ARL10, TSKU, KLF7, WNK3, TRIM24, CASK, MYCN, AFAP1, ZWILCH, LRCH2, ZBTB8A, SRGAP1, FBN3, KDM1A, DLG5, LRRC3

Column: NIHMS321722-supplement-7.xlsx-Supple_Table_13-Unnamed_10
Genes (98): DMTN, NPTN, SV2B, AGT, NCEH1, PINK1, GPR155, REPS2, RAPGEFL1, HLF, NDRG4, VAMP2, MAP3K5, CYP46A1, SPRYD3, TSPAN7, APOD, YWHAH, ST6GALNAC6, GABRA1, CA11, RPH3A, SPARCL1, KCNMA1, CBX6, DCAF6, ACSL6, KNDC1, SYNGR1, GRIN2A, DTNA, CNTNAP1, RASGEF1A, RASGRF1, CTSB, MINK1, SIRPA, SGTB, HPCAL4, CAMK2A, GNG3, PANX2, MICAL2, THY1, SLC4A10, FBXL16, TPPP, TUBA4A, PRKCG, PRNP, SLC12A5, SCN2B, SHANK1, ATP1B1, PPP2R2C, SLC60A1, COBL, ALDOC, NALCN, SYN2, VXN, LYNX1, PITPNM2, RAPGEF4, PRRT1, TOM1L2, CEP170B, BSN, MAP1A, ABLIM2, CPLX1, SHISA4, TMEM38A, TMEM59L, CLSTN1, DNM1, UNC80, PITPNM3, CAMTA2, ASPHD1, KIAA0513, FMNL1, GPR37L1, RAP1GAP2, PTPRN, MBP, PHYHIP, ADAP1, TUBG2, TRPM2, CEND1, GPRASP1, SHFL, ADAM11, PACSIN1, GPR162, STX1B, CASKIN1

Column: NIHMS321722-supplement-7.xlsx-Supple_Table_14-Unnamed_1
Genes (100): HTRA1, DAAM2, P2RX7, PLP1, CST3, HEPACAM, PLSCR4, APOD, ARHGAP26, LHPP, KCNJ10, FDXACB1, MT3, OGDHL, PLLP, MAP3K5, ALDH1A1, SCN2B, AMPD3, SASH1, SLC9A9, SLC25A18, TMBIM1, CEND1, PADI2, UNC80, HSPB8, CSRP1, FGF1, DGKG, CA2, SLC12A5, PAQR8, GPR155, RETSAT, ACSBG1, SPOCK2, DGKB, GRAMD2B, TMT1A, RAPGEF4, GPR158, CLU, LGI3, SHFL, APOE, TPPP3, CD9, DTNA, AQP4, SPARCL1, AGT, PMP2, PACSIN1, SCRG1, PYGM, OGFRL1, SGPP2, BTN3A3, ZCCHC24, RASSF4, NALCN, NDRG4, TACC1, GLUL, TUBA4A, NACC2, MAP7, BHLHE41, CA11, KAT2B, ARAP2, ACSL6, COBL, IFIT1, ME1, SHISA4, MFAP3L, TF, MBP, NDRG2, ZNF483, SIRPA, PER3, FBXO2, ATP1A2, PAQR6, PLEKHB1, GPR37L1, FXYD1, TSPYL2, TOM1L2, BCAS1, ADHFE1, CNTNAP1, CTSA, TAPBP, AIFM3, HLF, RPH3A

Column: NIHMS321722-supplement-7.xlsx-Supple_Table_14-Unnamed_2
Genes (101): SLC17A6, CFAP47, TMEM266, CAMK2D, CSDC2, MAP1LC3A, CHRNA4, NTS, CRH, CYB561, ZCCHC12, CELF6, JAZF1, TENM1, PCBD1, SYT3, ATP6AP1, TMEM163, GALNT14, BRMS1L, RGS8, RIT2, RAB3B, MC4R, PROX1, PITPNM1, ADCY8, MID2, CPNE7, CNTN1, KCND1, OXCT1, GRIN2D, KCTD2, NDFIP1, GRIN3A, CHRNA6, RAB3C, GLRA1, SUMO3, CNTN6, SYT4, DNER, CHRNA2, PPM1J, TINCR, MCF2, KCNK3, CALB2, CLSTN3, SLC4A3, SYT9, SLC7A4, CHGB, GALNT18, SCG2, GAP43, CA10, RTP5, APBA1, SEZ6L2, SEZ6L, HTR7, PIM2, NRXN2, SCOC, CHRM2, BDNF, RGS16, MAPK8IP1, AP2A2, SCN7A, CALY, ATP13A2, PTPN3, DUSP26, CACNA1G, ABCG4, CYP19A1, SNCA, GRM1, VWC2, KCND2, ACHE, ITGA3, TMEM59L, CHPF, CELF4, CPXM2, ENO2, EEF1A2, KCNC4, SYNPR, VAT1L, NTNG1, ABTB3, SLC24A3, SPATA20, SHOX2, NXPH1, PPP2R5B

Column: NIHMS321722-supplement-7.xlsx-Supple_Table_14-Unnamed_3
Genes (101): RIOX2, NDRG4, NRIP3, TAPBP, KCNIP4, MAP3K5, CLSTN3, SGPP2, PITPNM3, GNG3, TMEM130, FSTL4, SCG2, GRIA4, GLT1D1, ST8SIA3, GPR155, ITPR1, GPR158, SYNPR, SLC12A5, GAD1, S100B, RIT2, SIRPA, REPS2, EPB41L4B, CALB1, MGAT4A, GRIK4, ENTPD3, TPPP3, ABCA5, PLD5, KCNA1, PLXDC1, NRXN3, ATP5MG, PCP4, MAPK4, TPRG1L, SLC6A1, NOS1, DTNA, PLP1, DGKA, HTR5A, TSPAN7, GABRB2, TLCD4, STPG1, NPTN, ACSL6, PPP2R2C, RPH3A, HOOK1, NEBL, RASGEF1A, GOT1, NME5, SLC32A1, MRAP2, SPRYD3, FGF14, AK5, LGR4, SIAE, DYNLT3, RIMS1, APLP2, GAD2, KCTD8, ENPP5, PTPRR, PRUNE2, ADAM22, EPDR1, SPOCK2, NAPB, NALCN, KCNAB1, GPR83, PNPO, ME1, TUBA4A, GALNT17, SV2B, SPOCK3, SLC22A17, SLC7A14, NR3C1, NIPAL2, RCAN2, TUBA8, CYP46A1, GRIK1, CYGB, SLC4A4, PDE1B, DNAJC12, GABRA1

Column: NIHMS321722-supplement-7.xlsx-Supple_Table_14-Unnamed_4
Genes (100): SGPP2, PCP4, ZBTB4, SLC7A14, SPOCK2, ITPR1, RASD2, GNG7, TSPYL2, HTR6, KLHL3, NRXN3, ALDH5A1, SLC22A17, GRIK4, KCNIP4, ANO3, GPR158, PHYHIP, KCNAB1, ENTPD3, RIN1, FBXL16, PTPRE, SPOCK3, MAOB, RNF128, RERG, DGKB, SLC32A1, GAD2, FDXACB1, PRKCD, AGT, SOWAHA, SCN4B, KCNA1, SPARCL1, PRKCB, CA11, TESC, HTR4, TSPAN7, NPTN, SIRPA, DNAJC12, SIK3, LPIN1, PPP2R2C, GABRB2, MAP3K5, RYR2, SLC4A4, NALCN, GPR155, REPS2, WSCD2, TIAM1, SLC6A1, MAPK4, ST8SIA3, AQP4, MBNL2, RAP1GAP, BHLHE41, RAB40B, MT3, PLP1, MGAT4A, MINK1, GABRA1, KSR2, GPR83, SYNPR, STRIP2, NOS1, ALDOC, TAPBP, SLC35F3, RASGEF1A, HEPACAM, SPTB, MAP7, TPD52L1, ZDHHC23, CHRM4, FGF1, KCNIP2, CYP46A1, PRKCG, SYTL5, SLC12A5, CALB1, LAMP5, PDE1B, NEBL, SPRYD3, CYGB, DTNA, STEAP2

Column: NIHMS321722-supplement-7.xlsx-Supple_Table_14-Unnamed_5
Genes (99): RNLS, HAPLN4, CPNE9, SLC7A8, KCNA1, USP45, TUBA4A, TOM1, CNTNAP1, PPIP5K1, ANKRD29, LPCAT4, CADPS2, EPDR1, GABRD, RGN, PVALB, SYT2, SIAE, TTC39B, RET, KCNC1, LGI3, KNDC1, JADE2, AARS1, GLS2, NRIP2, SLC46A3, CEND1, EML2, GPR158, CPLX1, ENPP5, KCNK1, B4GALT6, ATP1A1, ZBTB7A, CPEB1, CA7, ZNF483, KRT222, DHRS11, OGDHL, SCN1A, SEPTIN4, MRAP2, COPS7A, PRUNE2, RHBDL1, AVPI1, SYT12, IFIT1, NAPA, SLC33A2, MAP6D1, ABTB1, APLP2, OXR1, YPEL4, CCNDBP1, CNDP1, KCNA2, FNDC5, RELL2, NIPAL2, CTSD, EHD3, BDH1, GOT1, CBX7, VAMP1, KLF9, NIPAL3, DBNDD2, NRG4, STEAP2, NT5C1A, PELI3, ALKBH6, SCN1B, SPTSSB, SCN2B, SLC12A5, KLK6, TUBA8, NEFH, ILRUN, ARHGAP9, SIDT1, FSTL4, GNG13, HAGH, RAB37, GALNT9, ARHGAP26, MGST2, INPP5J, KBTBD3

Column: NIHMS321722-supplement-7.xlsx-Supple_Table_14-Unnamed_6
Genes (99): ELL2, GABRA4, MATK, DCAF6, NRGN, CAMK1G, MYBPC1, TPK1, AK5, CRHBP, EPHX4, SKAP2, ATF7IP2, SYN1, NDFIP2, THY1, MAP1A, RXFP1, CREG2, GLRA3, OXR1, COBL, CRACDL, ADCY2, YJEFN3, HERC6, STX1A, GCNT4, TMEM54, PEX5L, KCNAB2, THRB, AGBL4, CXCL14, ICAM5, KCNC2, HLF, YWHAH, SERPINI1, TMEM38A, SYTL2, PWWP3B, RAPGEF4, TPPP, ZBTB16, PTPRN, CCK, GDA, PINK1, MAPK13, RASGRF2, CTSB, RASAL1, VXN, CABP1, NRSN1, MBP, TOLLIP, SERTM1, CYP46A1, TUBG2, SGTB, KCNH3, IRAG2, PACSIN1, POPDC3, SMIM43, GRIN2A, STK32C, MCHR2, HPRT1, CHN1, TFPT, DLGAP2, HTR3B, ADAP1, NCEH1, RPH3A, KCNIP3, HTATIP2, CAMK2A, EXTL1, SLC60A1, PITPNM2, CMTM4, KIF5A, RGS4, SLC30A3, DMTN, ARF3, ARHGDIG, HTR2A, CNTNAP1, VIP, EGR3, MAP2K4, SLC2A13, TESPA1, DUSP3

Column: NIHMS321722-supplement-7.xlsx-Supple_Table_14-Unnamed_7
Genes (99): HLF, TMEM54, VXN, CABP1, SEC14L2, SLC60A1, SGTB, CREG2, SERTM1, PTPRN, CHN1, OXR1, DLGAP2, MAPK13, MATK, MCHR2, NPTXR, GDA, TMEM132D, CX3CL1, KCNJ4, RAPGEF4, TPPP, GAS2L1, KIF5A, CXCL14, ATF7IP2, SKAP2, SYP, SLC17A7, SYTL2, RASAL1, IRAG2, DCAF6, RAPGEFL1, ARHGAP10, AGBL4, RPH3A, STX1A, GRPR, CAMK1, TOLLIP, ST6GALNAC6, DUSP3, MICAL2, RASGRF2, SOWAHA, RGS4, GLRA3, GABRA4, COBL, CHRM3, TRHDE, NRGN, CCK, OSTF1, LRRK1, HSPB3, ELL2, EGR3, SHFL, RXFP1, WIF1, SYN1, KCNG3, SLC30A3, ADCY2, GCNT4, GRIN2A, VIP, SMIM43, FBXL16, MBP, CBX6, CTSB, EPHX4, ICAM5, TAMALIN, TESPA1, PRKCB, CRHBP, FAM131A, HTR2A, EXTL1, TAC3, PITPNM3, CRACDL, SLC1A2, TMEM38A, ZBTB16, PACSIN1, SPARCL1, CMTM4, INKA2, PITPNM2, ATP8B1, CAMK2A, KCNH3, GPR26

Column: NIHMS321722-supplement-7.xlsx-Supple_Table_14-Unnamed_8
Genes (97): CCDC88A, SNAI2, FGD3, EPHB2, LRCH2, SOX11, DCX, ARX, CD24, RFX3, CDCA7, ATAT1, DCHS1, DRAXIN, L3MBTL3, TMEM131L, USP49, F2R, FAM110A, EPHA3, MMP16, DAAM1, AIM2, ANKRD50, ZNF711, POU3F4, TET2, ZBTB8A, VAV2, BEND4, CCDC14, WNT7A, PTGIS, LRGUK, PLEKHG2, CRMP1, ARL10, ENOX1, GAS2L3, DLX6, POU3F2, N4BP2, KIRREL1, ZCCHC14, IQGAP2, PDZRN3, ZWILCH, YPEL1, ARHGAP33, AADAT, KIF21B, TMSB15A, PJA1, SLCO5A1, SOX12, ST8SIA2, FGD1, ACVR2A, FOXG1, FARP1, SP8, PARP16, DBN1, SOX6, NEDD4L, MYCN, NSD2, NNAT, ASCL1, SLC44A5, SOX4, TSKU, TTC28, GPR161, FBN3, SOX1, ASXL1, MEX3B, LHX6, ST8SIA4, RND3, MEIS2, SETBP1, CDC42EP3, AFAP1, IL17RD, CXXC4, PROM1, DPYSL3, ISLR2, CEP135, KLHL35, MN1, HMGB3, GSX2, ZNF300, DLX5

Column: NIHMS321722-supplement-7.xlsx-Supple_Table_14-Unnamed_9
Genes (95): PROK2, VAX1, POU3F4, SIX3, KIF24, MAGEL2, ELF4, WDR62, SYT10, STRIP2, SDR42E1, CUBN, SMOC2, PMFBP1, NUP62CL, NTRK1, E2F2, LAMC2, KCNA5, GLP1R, CENPM, RADX, RARB, COL22A1, DLX1, IKZF1, SOX1, POC1A, KRTCAP3, CHRM4, C21orf58, DLX6, GPR6, GALP, CCDC8, TMEM45A, CMKLR2, DLX5, SCTR, SOX8, EBF1, LRMDA, FZD5, DRD3, ZNF503, LHX8, CCDC107, GCNT3, TSPAN9, GSX2, FHOD1, PDYN, FAM222A, RAB42, SIM1, TRERF1, RRM2, BRS3, TMEM255A, ONECUT2, COL9A1, GNRH1, CRABP1, REM2, SLC5A7, PLEKHA7, WWTR1, MME, TH, NKX2-1, ISL1, PBX3, P2RY1, CASZ1, TLE6, DRD2, SCN5A, RAD54L, CAPN6, SERTAD4, BEST3, CCDC88C, TROAP, TACR1, NTN1, SECTM1, MUC1, SHH, ZFHX3, DLX2, SOX6, ECEL1, AKNA, RXRG, DRD1

Column: NIHMS321722-supplement-7.xlsx-Supple_Table_14-Unnamed_10
Genes (100): VEPH1, CENPO, KIF4A, H1-1, RCBTB2, FBXO5, TET1, MCM4, H2BC3, MCM7, RTKN2, CDK2, MSI1, PLK4, TSPAN6, H3C12, EFNB1, POLE2, FOXM1, TP53, CENPV, H1-5, EZH2, TTK, TOP2A, PLK1, H4C13, ZWILCH, EPHA3, DYNC2I2, CENPF, KIF11, H3C10, H3C11, ASPM, H2AC15, WDR76, DLGAP5, TRIP13, CDCA7, CDK4, NXN, TPX2, PRR11, FBXW8, SMC4, RFC5, RRM1, LBR, MYBL2, DTL, ARL6IP6, BUB1B, IQGAP2, FANCG, CHEK1, SPSB4, RACGAP1, LOX, H3C3, LRP5, GINS2, BUB1, DDX52, KNTC1, E2F5, PTX3, H3C1, NEIL3, H3C2, KNL1, H2BC14, GAS2L3, BEND4, TEAD2, KIF23, PBK, STIL, MMS22L, CDC20, GINS1, POLA1, SOX1, KIF22, H2AC16, DLX2, NUSAP1, CXCR4, ZNF43, WEE1, ASCL1, SKA3, HES6, ARHGAP28, MKI67, CCNB2, KIF20A, CENPU, KIF15, B3GNT5

Column: NIHMS321722-supplement-7.xlsx-Supple_Table_14-Unnamed_11
Genes (100): SLC32A1, SLC12A5, ZMAT3, KCNIP4, SCN8A, KSR2, NRXN3, CAMK2A, SIAE, KCNAB2, HLF, CNNM1, HEPACAM, SPOCK2, RGS4, KCNH1, NSRP1, CALB1, ABLIM2, GPR155, MAOB, GABRB2, SYNJ1, NALCN, DGKB, CNTNAP1, TMEM38A, TMEM130, SLC22A17, PPARGC1A, ENTPD3, GLS2, TUBA8, TSPAN7, ACSL6, FAIM2, STEAP2, LAMP5, NRIP3, SLC6A1, SKAP2, AK5, PPP2R2C, RCAN2, GOT1, CACNB4, SGPP2, CYP46A1, NAPB, SCN1A, ARAP2, SYNPR, SLC35F3, SIRPA, KCNA1, MAPK10, MAP1A, REPS2, SCN2B, FBXO2, PMP2, SPOCK3, TSPYL2, SV2B, RPH3A, NIPAL2, ARHGAP26, PPP4R4, ZNF483, PCP4, PDE1B, NPTN, LGI3, CX3CL1, PLP1, ME1, SCG2, RIMS2, RAPGEF4, RASGEF1A, EPB41L4B, TOM1L2, TACC1, CA11, GPR158, GABRA1, SPARCL1, ENPP5, SLC7A14, RASD2, OGDHL, COBL, TUBA4A, ST8SIA3, CHN1, GPRASP1, MT3, UNC80, NIPAL3, NDRG4

Column: NIHMS321722-supplement-7.xlsx-Supple_Table_14-Unnamed_12
Genes (100): LHX1, FOXN3, ZBTB18, SFMBT1, SIAH3, SLC1A6, KIT, DGKD, LGALSL, FOXJ2, RCAN3, ERC1, KCNK9, ING2, NDNF, LRRC3B, NFIB, LNX2, CELF1, MED13L, EPHB1, MMP24, FBXO25, MTCL2, DNAJB5, FAM110B, LIN7C, MAB21L1, MAML3, LATS1, DISP2, PCDHGC5, PRDM10, SEZ6, NREP, GLCE, RRAGD, FSTL5, UBASH3B, NALF2, NGFR, MPP3, DUSP4, GPAT4, TRIM67, BRWD3, UBTD2, GNG4, TP73, ABLIM3, MCU, ADAMTS5, LDAF1, POLR1D, ZFPM2, GFOD2, CCNG2, FZD7, ZNF157, STK10, GRK5, MMAA, AFF4, NEUROD1, RELN, PCDHB15, GPRIN3, ARG2, SH3BP5, CAMK4, RPS6KA6, RNF122, GRID2, MTSS1, SHF, GRIK2, CNR1, PYGO1, NKAIN1, CBLB, EPHA7, CBLN1, AFAP1, PAXIP1, SPON2, FAT2, NSD1, CUL7, ALS2, LAMC2, BRD1, TLE2, DPF3, NXPH4, POLB, LRCH1, L1CAM, CRY1, USP3, DACT1

Column: NIHMS321722-supplement-7.xlsx-Supple_Table_14-Unnamed_13
Genes (99): BCL11A, PAK5, NBEA, PDE4D, GPD1L, GPR22, ATCAY, MEF2C, LMO4, FOXG1, LHX6, ZFP69B, HS3ST4, LMO3, ST3GAL1, KCNH7, CACNA1E, TRIO, GRIK3, NEUROD6, RAPH1, GDAP1L1, PARP6, CHL1, SATB2, SEMA3C, RPRM, CDC42EP3, OSBPL10, CACNB3, FLRT2, ARL10, ARHGAP20, PRKAR2B, ADD2, GPR21, NEUROD2, DCLK1, NKAIN2, PLK2, LRRTM4, MMP16, CELF2, PIK3R2, NOL4, POLR3A, FAM81A, CDK5R1, CNIH3, NELL2, DOK5, RAP2A, B3GALT2, KCNA6, NTSR1, EPHA5, SLA, COA7, SCN3A, ADRA2A, GPRIN1, ISLR2, TMEM74, SCUBE1, DPF1, ENOX1, PBX1, KIF3C, GABRB3, WDR47, MYT1L, SLIT1, TMEM108, GRIA3, SLITRK1, TSHZ3, MARCHF1, NAV3, RASL11B, LRRTM2, PTPRO, GNB4, SEMA3A, GRM2, ENC1, CAPN5, GNPTAB, CSRNP3, CYRIA, ARL4D, MARK1, TIAM2, KHDRBS3, SLC35F2, NEDD4L, B3GALT1, GRIN2B, SLC44A5, TBR1

Column: NIHMS321722-supplement-7.xlsx-Supple_Table_14-Unnamed_14
Genes (99): KALRN, IL1RAPL2, LNX1, QTMAN, GRK3, MAP2, PAK3, MAGI3, RAP2A, TOX, PDE4D, TSHZ3, TAFA2, MEF2C, DPP10, RGS6, RORB, CDH6, AACS, KCNH5, R3HDM1, NCALD, DPP4, EFNA5, B3GALT2, SATB1, TBR1, LRRC8B, SLITRK1, KCNV1, PRDM8, ERC2, LIMCH1, KHDRBS2, MDGA2, SATB2, LINGO1, PRDM2, BRINP2, ARHGAP32, GRM2, SLIT1, HECW1, FBXW7, ARHGAP20, R3HDM2, KCNA6, GRIN2B, KCNQ3, CSRNP3, HIVEP1, GPR21, SORCS1, CYRIA, OSBPL10, HS3ST2, PPFIA2, SLC35D4, ATRNL1, CDH13, FLRT2, LDB2, LINGO2, ENC1, NNT, PPP2R2B, RB1CC1, OSBPL6, PKNOX2, LMO3, EPHB6, WASF1, CDKL5, GFRA2, UNC5D, LMO7, SYT16, ATCAY, MARCHF1, KCNH7, RTN4RL1, GPD1L, RAPGEF2, GRIA3, POU6F2, MLIP, PLK2, LRRTM4, CSGALNACT1, LRRC7, MYT1L, FAM81A, PRICKLE2, FAM217B, KHDRBS3, NHSL3, RND1, PCDH7, CNIH3

Column: NIHMS321722-supplement-7.xlsx-Supple_Table_14-Unnamed_15
Genes (99): EFNB2, LCORL, KAT6B, CHD3, ABRACL, TIAM2, IL17RD, TBR1, ISLR2, ZNF682, ANTXR2, FBLN1, SEMA3C, TMEM131L, DACT1, LZTS1, XPR1, TTC28, ZEB2, TSHZ3, PDGFC, ARL4D, ZNF277, FRMD3, MYCN, ALPK1, NEUROG2, INTS7, NEDD9, ZNF74, PPP2R3A, DCC, LRRC27, ZFP69B, NEUROD6, PLPP5, DDX21, PBX1, LBH, LRP12, BACH2, RPAIN, CHST10, SHB, MYO5B, NCKAP5, LRP5, TSTD2, NR4A3, TAX1BP3, DBN1, SLA, TSKU, SOX5, KIF26A, CCND2, NOP2, LDB1, NEUROD2, HYCC1, EML1, MEIS2, ST3GAL1, TP53I11, BZW2, PELI1, SOX4, EIF4EBP1, BMP3, RAI14, EPHA5, NFYA, BCL11A, RRP1B, CARHSP1, HCRTR2, FAT4, AFDN, IGSF9, FOXG1, STT3B, EMX1, BCL9, CTTNBP2, ZBTB2, SRC, FAM117B, SCUBE1, LRRC42, EIF3D, PAPPA2, SEMA3A, TCF4, SHISA2, TAF5, NFIB, NPR3, USP6NL, ANKRD45

Column: NIHMS321722-supplement-7.xlsx-Supple_Table_14-Unnamed_16
Genes (98): FOXG1, GAREM1, NEUROD2, NFIB, KHDRBS3, FAT4, MMP16, CHST10, NPR3, SHB, FEZF2, MYO5B, LRRC27, TMEM74, CTTNBP2, KDM2B, SEMA3C, MYCN, CDK5R1, RPRM, DPF1, UNC5D, TCF4, PTPRU, PTPRO, HYCC1, SCUBE1, FRMD3, PBX1, TTLL12, LRP12, DOK5, POLR3A, HECTD3, SATB2, SSBP2, SLC44A5, BACH2, SLC35F2, AFF3, ANKRD44, ZBTB18, MED13L, NOL4, CHD3, NELL2, NBEA, ISLR2, TRIM36, NLGN1, ARMH4, SNX7, BCL9, PAPPA2, GRIK3, SPIRE1, BCL11A, TSHZ3, EMX1, QTMAN, TLE3, ST3GAL1, ZEB2, SHISA2, SLA, TMEM108, NR4A2, EPHA5, CDC42EP3, PRDM8, ST6GAL1, YEATS2, ABRACL, GRM2, SEMA3A, TP53I11, GPR22, EFNB2, AFDN, NEUROD6, EIF4EBP1, GPD1L, LZTS1, RAP2A, DACT1, SETBP1, ADRA2A, VAV2, ZNF277, TTC28, DPP4, FAM117B, ZFP69B, ARL4D, MARK1, EML1, PDGFC, TIAM2

Column: NIHMS321722-supplement-7.xlsx-Supple_Table_14-Unnamed_17
Genes (100): SPARCL1, GABRA1, CDK5R2, ZNF385B, CEP170B, ITPR2, MFAP3L, RIN2, GRIK1, GABRB1, TPPP3, RIOX2, PSMG1, SHISA4, NR3C1, RORA, SGPP2, GABRG1, GRIN2A, NDRG4, CHRM3, CD9, SPOCK2, COLGALT2, BIN1, SIAE, LGR4, DMD, LGI1, SYNE1, ADAM22, ZNF488, AK5, MCF2L2, PERP, HNMT, CST3, ACSL6, GRIK4, GRIA4, RUBCNL, EDIL3, SRXN1, PAQR8, SV2B, RBMS3, OSBPL1A, GABRB2, PRKCB, CALB1, NALCN, PTPRE, ATP1B1, PPP2R2C, RAPGEFL1, GPRC5B, ARAP2, SGCD, DTNA, CNTNAP1, PLEC, LRRC4C, RASSF4, SORCS2, TRAF5, RASGRF2, SUOX, RPH3A, NME5, PITPNM3, PLEKHA6, AGT, DGKA, RCAN2, FBXO27, CRTAC1, CACNA1G, PARM1, EDNRB, HLF, NEFL, RAB27B, PIK3R1, ABCA5, SHFL, CHD5, NEBL, ALCAM, CD55, TMEFF2, P4HA2, B2M, SASH1, KCNIP4, SERPINE2, SCG2, TRHDE, SSTR1, BMAL1, CYP46A1

Column: NIHMS321722-supplement-7.xlsx-Supple_Table_14-Unnamed_18
Genes (100): OSMR, CD74, TAGLN, APOD, RNASE1, CTSK, PTPN6, VAMP8, SQOR, WIPF1, C3AR1, PRRX1, CLDN11, NPC2, C1QC, CD14, PLSCR1, C7, PRELP, CD4, CYBRD1, TLR4, ISLR, LY96, F13A1, ITIH5, COPZ2, TM4SF1, MYOF, KIAA0040, RNF144B, TGFBR3, MYL9, C4B, C16orf89, PMP22, TMEM176B, EHD2, IFITM1, LYVE1, ASPN, PTGDS, FMOD, CEBPD, SRPX2, C1R, LAMA2, RANBP3L, OMD, SLC7A2, PLSCR4, MS4A6A, MPZL2, SLC7A11, TNFRSF1A, DCN, CEMIP, C1S, C1QB, GIMAP4, COLEC12, GJA1, TMBIM1, SP100, FXYD5, ABCA9, ALOX5AP, IL13RA1, CSF1, CTSL, P2RY14, TGM2, ANXA4, PAPSS2, PTPRC, CYBB, ARPC1B, OGN, TNFRSF1B, KANK2, TYROBP, ITGB2, SLC47A1, TGFBR2, ACTA2, CPQ, SELENOP, CYP1B1, SLC6A13, HLA-E, SERPINB1, EMCN, CALCRL, IL1R1, A2M, GJB6, VAMP5, LTBR, LGALS1, ITGA8

Column: NIHMS321722-supplement-7.xlsx-Supple_Table_14-Unnamed_19
Genes (101): TMEM144, SLCO1A2, LPAR1, AMPD3, MFAP3L, LGI3, SH3TC2, ANKRD40, EEIG1, ANXA11, ELOVL1, ASPA, TACC1, FDXACB1, MYRF, ADAMTS4, CLDN11, SLC35D2, TMEM63A, MITF, PLAAT3, ETNPPL, RGS5, SLC12A2, TUBA4A, GNPTG, C10orf90, BCAS1, PSAP, IPO13, PYGM, CSRP1, ZCCHC24, ZMAT3, DAAM2, MAG, DOCK5, SLC31A2, MAL, EVI2A, HSPB8, PLXNB3, CARNS1, PLD1, DBNDD2, ABCA8, CLMN, ENPP2, CPM, RTKN, LAMP2, CYP2J2, CDK18, SEMA4D, PAQR6, PLLP, NIPAL3, SELENOP, FGF1, FA2H, SEMA3B, KIF13B, TF, GJB1, CD22, SEPTIN4, PADI2, PLP1, CNDP1, NINJ2, UGT8, RNASE1, HSPA2, PLEKHB1, MOG, GCLC, OPALIN, CYP27A1, NKX6-2, SEPTIN8, SPX, MBP, DOCK10, GSN, GLDN, TTYH2, ABCA2, HHIP, SGK2, CMTM5, CA2, GM2A, HDAC11, MRO, PRR18, SORT1, KLK6, P2RX7, ERBB3, FBXO2, CNP

Column: NIHMS321722-supplement-7.xlsx-Supple_Table_14-Unnamed_20
Genes (99): ST6GALNAC6, S100A16, SOX10, ZCCHC24, DTNA, S100B, PON2, SIRT2, TP53INP2, SFXN5, ADHFE1, CST3, RGCC, SLC39A12, SLCO2B1, A2M, SNTA1, CD9, ARHGEF6, KAT2B, RANBP3L, PKP4, MFAP3L, SLC1A2, GPR17, ACSBG1, PBXIP1, SLC25A18, MMD2, TPPP3, HLA-E, SLC4A4, EPB41L2, F3, LAMP1, CD38, MLC1, PLA2G5, CYP46A1, CXCL14, EDNRB, GPC5, APOE, DAAM2, ATP1A2, ITM2C, SPARCL1, SLC9A9, ATP1B2, NACC2, CA2, ATP13A4, SCRG1, HSD17B6, SASH1, B2M, NDRG2, FGF1, CPT1A, GRAMD2B, LHPP, MAOA, PLCD3, AGT, BCAS1, ZBTB47, GRIK4, PMP2, ME1, HTRA1, ALDH2, CSRP1, SLC15A2, SLCO1C1, SERPINE2, MT3, SEC14L2, SHISA4, RAB31, HEPACAM, FBXL16, CAMK2A, DGKB, BBOX1, CX3CL1, AQP4, PLLP, ARHGEF4, NT5E, SLC7A10, PYGM, ITPR2, SLC13A5, GPR37L1, PAQR6, BCAN, EPAS1, RAPGEF4, GFAP

Column: NIHMS321722-supplement-7.xlsx-Supple_Table_17-Unnamed_1
Genes (70): DSCC1, TFB1M, LIPT1, PPID, BATF3, SVBP, SOHLH2, CD55, CCNO, SLC9A8, CSTA, SPATA2L, SETD4, SNRNP25, ZNF718, C19orf73, FAM120AOS, GNG12, FYCO1, ATG10, HEBP2, STYXL1, PRIMPOL, THNSL2, SLC25A41, XRRA1, LMF2, PWP2, PGAP6, SNX21, RPL36AL, NR3C1, PRPH2, NEK4, TMEM177, RRP15, GSTM3, TDRD5, ATP5MK, LACC1, ITGB3BP, TRPM2, CEP44, DHRS1, ZNF669, RBIS, RCVRN, KLKB1, TMEM86A, PLA2G7, RRP7A, AASDH, DDT, ATG12, LRTOMT, ANKRD27, SHPK, CENPP, ZNF100, GCFC2, LIAT1, ZNF671, GLIPR1L2, ZNF266, SIRAL2, PELI1, AKIP1, BET1, PRKD2, PSMD5
